Source: Rummagene, which extracts columns of genes from supplementary tables. Genes are given as human symbols even where the study used another organism, and not in the table's order.

Genes (24): ANO5, ARHGAP4, BST1, CALHM5, CASP3, CD14, CD247, CHI3L1, CKM, CNOT1, CSTA, DAGLB, FAM110D, GGT5, IFIH1, INPPL1, IRF2BP1, LBP, LIPG, MYOF, PTF1A, RUVBL2, TPST2, TTR
Column: dxac009_suppl_supplementary_table_s2.xlsx-Sheet1-Unnamed_1
Caption: we selected 25 proteins for the validation cohort using SRM (Fig. 3A; Table 2; **Supplementary Table 2**)  Click here for additional data file

Paper: PMC9166566
